Paper: PMC7096581
Gene lists read by software from the paper's tables and supplementary files (Rummagene). Names were converted to human gene symbols, whatever the organism studied; row order is not kept.

Column: fphys-11-00253.nxml--Gene_s
Caption: shown to be present in mature skeletal muscle at the gene and/or protein level (**Table 1**)  Overview of collagenous components of the skeletal muscle extracellular matrixCOL1A1-2COL3A1COL4A1-6COL5A1-3COL6A1-6COL12A1COL13A1COL14A1COL15A1COL18A1COL19A1COL22A1
Genes (8): COL12A1, COL22A1, COL19A1, COL13A1, COL14A1, COL18A1, COL15A1, COL3A1
